Paper: PMC463270
Source: Rummagene, which extracts columns of genes from supplementary tables. Genes are given as human symbols even where the study used another organism, and not in the table's order.

Column: gb-2004-5-7-111.nxml--Gene_symbol
Caption: respectively that have been mapped to chromosomes 21 and 22 (see Table 2,3 and **4**)  Disease-related loci currently mapped to chromosome 22DGCRDIA1CYP2DBCROGS2NF2TCN2CTLOARSACOMTCECRPDGFBEWSR1CHEK2SOX10NAGAACFMYH9EP300TIMP3SMARCB1CTHMSCZD4ADSLNEFHSLC5A1CRYBB2GGT1A4GALTHMOX1CSF2RBACRMLC1SCA10FBLN1GP1BBHCF2RAC2PRODHGGT2HIRAIGLL1APOL1XBP1SCO2ECGF1PVALBAPOL2APOL4MKL1LARGEHPS4SYN3KAZAPSAP2UFD1LMN1ALG12FPEVFARVCFDFNB40ITS
Genes (51): EWSR1, PRODH, GGT1, ADSL, MLC1, DEPDC5, CRYBB2, MRTFA, ATXN10, CHEK2, HMOX1, FBLN1, IGLL1, HIRA, TCN2, XBP1, ACR, HPS4, MYH9, SOX10, PVALB, EP300, APOL4, LOC102724197, A1CF, CSF2RB, NEFH, SCO2, RAC2, UFD1, APOL2, PDGFB, BCR, ALG12, APOL1, SHANK3, SLC5A1, LARGE1, A4GALT, NF2, TIMP3, SMARCB1, ARSA, TBX1, MN1, COMT, GP1BB, NAGA, ARVCF, HRAS, SYN3
